Paper: PMC13110981
Gene lists read by software from the paper's tables and supplementary files (Rummagene). Names were converted to human gene symbols, whatever the organism studied; row order is not kept.

Column: Table1.xlsx-mRNA-Gene_symbol
Genes (1347): ABAT, ABCA2, ABCA6, ABCB4, ABCB9, ABCG1, ABHD14A, ABHD17C, ABRAXAS1, ABTB2, ACAT2, ACOT7, ACOT9, ACSF2, ACSL1, ACVRL1, ADAD2, ADAM15, ADAM8, ADCY7, ADGRG2, ADGRG6, ADISSP, ADM, ADORA2A, ADORA2B, ADORA3, ADTRP, AEN, AGBL5, AGPAT1, AGRN, AIF1, AK4, AK8, AKAP13, AKIRIN1, AKR1C4, ALAD, ALDH1A2, ALDH2, ALDH3A2, ALDH5A1, ALDH7A1, ALG8, ALOX15, ALOX15B, ANG, ANGEL1, ANGPTL4, ANKRD1, ANKRD22, ANKRD55, ANO9, ANTXR2, ANXA3, ANXA6, AOC1, APBA3, APBB1IP, APCDD1, APEX1, APOBEC3F, APOBEC3G, APOBR, APOL4, APOL6, APPL2, AQP3, AQP9, ARAP2, ARAP3, ARHGAP15, ARHGAP18, ARHGAP22, ARHGAP4, ARHGAP9, ARHGDIB, ARHGEF2, ARHGEF3, ARHGEF6, ARID3B, ARID5B, ARL17B, ARL6IP6, ARV1, ASAP2, ASCL2, ASGR1, ASGR2, ASMTL, ASPHD2, ATF3, ATF4, ATG9A, ATM, ATP11C, ATP1B2, ATP1B3, ATP2A3, ATP6V0E2, ATP8B4, ATPAF1, AVEN, AXIN2, BACC1, BACE1, BAIAP2, BAIAP2L1, BCL11A, BCL2, BCL2A1, BCL2L1, BCL2L13, BCL3, BCL9, BCL9L, BHLHE22, BID, BIN1, BIRC2, BIRC3, BLCAP, BLOC1S5, BLTP2, BLZF1, BMP6, BRI3BP, BRIP1, BTG1, BTG3, BTK, C10orf105, C11orf21, C11orf96, C17orf58, C1QA, C1QB, C1QC, C1QTNF1, C1orf115, C1orf162, C1orf54, C3orf18, C5AR1, C9orf72, CA11, CA5A, CABYR, CALML4, CAMK1, CAMK1G, CAPRIN2, CARD8, CARD9, CASP7, CASZ1, CATSPER1, CAVIN2, CBFB, CBL, CBLN3, CBR3, CBX7, CCDC125, CCDC28B, CCDC34, CCDC85C, CCDC86, CCL1, CCL19, CCL2, CCL20, CCL3, CCL3L1, CCL3L3, CCL4L1, CCL5, CCL8, CCN2, CCND1, CCND3, CCNE1, CCNG2, CCNH, CCR1, CCR2, CCR6, CCR7, CD200R1, CD207, CD209, CD24, CD274, CD300C, CD33, CD36, CD40, CD48, CD53, CD58, CD70, CD80, CD83, CD86, CD93, CDA, CDC42, CDH1, CDH2, CDK2, CDK5, CDK5RAP3, CDKN1A, CDR2L, CDYL2, CEBPA, CELF2, CENPS, CEP135, CEP19, CEP83, CERK, CERS6, CFB, CFLAR, CFP, CGN, CHCHD7, CHD9, CHEK2, CHLSN, CHMP5, CHN2, CHST13, CHST3, CHST7, CISD1, CITED2, CKB, CKLF, CLCF1, CLEC10A, CLEC11A, CLEC1A, CLEC2D, CLEC4A, CLEC4F, CLEC4G, CLEC7A, CLINT1, CLYBL, CMPK2, CMTM3, CMTM8, CNKSR3, CNOT10, CNOT9, CNTNAP1, COA8, COBLL1, COLEC12, COLGALT1, COMMD2, COQ2, CORO1A, COXFA4L3, CPEB1, CPEB2, CPVL, CRACDL, CREB1, CREBRF, CRH, CRLF2, CRLF3, CRLS1, CSF1R, CSF2, CSF2RA, CSRNP1, CSRP2, CST6, CST7, CSTA, CTDSPL, CTNNAL1, CTNNBIP1, CTSC, CTTNBP2, CXCL1, CXCL10, CXCL16, CXCL2, CXCL8, CXCL9, CXCR4, CYB5A, CYB5R1, CYP27A1, CYP27B1, CYP2R1, CYP4B1, CYP4V2, CYRIA, CYSLTR1, CYSTM1, CYTH1, CYTH4, CYTIP, CYYR1, DAB2, DAGLA, DAP, DAPP1, DCAF12, DCAF6, DCXR, DDX60, DDX60L, DENND4A, DENND4C, DENND5A, DEPP1, DEPTOR, DEXI, DHCR7, DHRS2, DHRS3, DHRS4, DHX58, DIAPH1, DIMT1, DIPK1A, DMWD, DNAAF1, DNAH3, DNAI3, DNAJB6, DNMT1, DOCK1, DOCK2, DOK2, DPCD, DPEP2, DPYD, DPYSL3, DRAM1, DRC9, DSC2, DSG2, DTNA, DUOX1, DUOXA1, DUSP1, DUSP19, DUSP23, DUSP4, DUSP5, EBI3, ECE1, ECM1, EDARADD, EEF1AKMT3, EGR2, EHBP1L1, EHF, EHHADH, EID2B, EIF2AK2, EIF4G3, EIF5A2, ELL2, ELMO1, EMP1, ENC1, ENG, ENO3, ENPP4, ENTHD1, ENTREP1, EOLA1, EOLA2, EPAS1, EPCAM, EPDR1, EPN2, EPOP, EPSTI1, ERAP2, ERRFI1, ESPNL, ESR1, ETFB, ETS2, ETV3, ETV5, EVI2A, EVI2B, EVI5L, EVL, EXOC6, EXOSC5, F13A1, FA2H, FAIM2, FAM107B, FAM117B, FAM131C, FAM156A, FAM156B, FAM90A1, FAR1, FARP1, FBP1, FBXO2, FCER1A, FCER2, FCGRT, FCHO1, FERMT2, FES, FFAR4, FGD3, FGL2, FHL2, FHL3, FHOD1, FKBP14, FKBP15, FLT3, FMC1, FNBP1, FNBP1L, FOCAD, FOXD2, FOXD4, FOXD4L1, FOXO1, FOXQ1, FRAT2, FRMD4A, FTH1, FUCA1, FURIN, FUT4, FXYD5, FXYD6, FYB1, FZD2, FZD3, G0S2, G6PD, GABPB1, GADD45A, GADD45B, GAL, GALM, GAS7, GASK1B, GATM, GBP1, GBP4, GCH1, GCHFR, GCNT1, GCNT2, GDPD5, GFRA2, GGH, GHDC, GIMAP7, GJB2, GLIPR1, GMFG, GNA13, GOLIM4, GP1BA, GPD1L, GPR132, GPR157, GPR160, GPR183, GPR68, GPT, GPT2, GPX3, GPX8, GRAMD1A, GRAMD4, GRINA, GRSF1, GSDMB, GSDME, GYPC, H2AC18, H2AC19, H2AC20, H2AC6, H2BC11, H2BC21, H2BC5, H4C8, HACD3, HADH, HAP1, HAPLN3, HBEGF, HCAR3, HCFC1R1, HCST, HDAC3, HDAC4, HELZ2, HERC5, HERC6, HES4, HESX1, HHEX, HIBADH, HILPDA, HIVEP1, HIVEP3, HLA-DMA, HLA-DMB, HLA-DOB, HLA-F, HLA-G, HMGCS1, HMSD, HNMT, HOPX, HPCAL1, HPRT1, HS3ST1, HSD11B1, HSH2D, HSPA1A, HSPA1B, HSPA6, HVCN1, HYLS1, ICA1, ICAM1, ICAM3, ID2, IDH2, IDO1, IDO2, IER5, IER5L, IFI16, IFI27, IFI35, IFI44, IFI44L, IFI6, IFIH1, IFIT1, IFIT2, IFIT3, IFITM1, IFITM2, IFITM3, IFNLR1, IGFBP3, IGFBP4, IGSF3, IGSF6, IGSF8, IKZF1, IL12B, IL15, IL15RA, IL17RA, IL1A, IL1B, IL1R2, IL1RAP, IL23A, IL27RA, IL2RA, IL32, IL4I1, IL6, IL7R, IMPA2, ING2, INKA2, INPP5D, INSIG1, INSM1, INSM2, IRAG2, IRAK2, IRF1, IRF2BPL, IRF4, IRF7, IRF8, ISG15, ISG20, ISOC2, ISYNA1, ITGA4, ITGAM, ITGAX, ITGB5, ITGB8, ITPR2, ITPRIP, ITPRIPL1, IZUMO4, JADE3, JAG1, JAK1, JAML, JPT1, JUNB, JUP, KANSL3, KAZN, KCNE5, KCTD12, KCTD6, KDM2B, KIAA0930, KIAA1191, KIF13B, KIF21A, KIF2A, KLF4, KLHL28, KLHL3, KLHL8, KYNU, L3MBTL4, LAD1, LAG3, LAMB1, LAMB3, LAMP3, LAP3, LAPTM5, LAT2, LDLR, LGALS9, LGALS9B, LGALS9C, LGMN, LHX2, LILRA2, LILRA3, LILRB2, LIMCH1, LMNB1, LMNB2, LMO2, LNPK, LONRF1, LONRF2, LPAR5, LPCAT2, LPCAT4, LPIN2, LRCH3, LRMDA, LRP3, LRP8, LRRC1, LRRC32, LRRC61, LRRC8C, LSS, LST1, LTB, LTC4S, LY6E, LY75, LY86, LYL1, LYPD3, LYSMD2, LYSMD4, MACROH2A1, MAF, MAFB, MAFF, MAMLD1, MAN1C1, MAN2A2, MAP1A, MAP1S, MAP3K1, MAP3K13, MAP3K14, MAP3K8, MAP4K1, MAP4K4, MAPK13, MAPRE2, MARCKS, MARCKSL1, MAST3, MASTL, MATK, MATN2, MBP, MCL1, MCM2, MCM5, MCMDC2, MCOLN2, MELK, METTL1, MEX3B, MFNG, MFSD6, MGAT4A, MGLL, MGST2, MIA, MICAL2, MID2, MIF4GD, MIPEP, MKNK1, MLEC, MLLT11, MLLT6, MMD, MMP10, MMP7, MMP9, MOB1A, MOB3A, MOB3B, MOV10, MPP1, MPPE1, MPRIP, MREG, MRPL46, MRTFA, MS4A6A, MSI2, MSL3, MSMO1, MT1A, MT1G, MT1M, MT2A, MTCL2, MTFMT, MTHFD1, MTHFD1L, MTHFD2, MTHFS, MTMR14, MTMR4, MTSS1, MTURN, MUC1, MVB12B, MVD, MX1, MX2, MXD4, MYB, MYL5, MYLIP, MYO1G, MYOM2, MYORG, N4BP2L1, N4BP2L2, NAA25, NAALADL1, NAGA, NAGPA, NAMPT, NAPSA, NAV1, NBL1, NBN, NCCRP1, NCF1, NCF2, NCK2, NCKAP5, NCKAP5L, NCKIPSD, NDE1, NDRG2, NDUFS3, NEK6, NET1, NFE2, NFIL3, NFKB1, NFKB2, NFKBIA, NFKBID, NFKBIZ, NFXL1, NHLRC3, NIBAN2, NID1, NIM1K, NINJ1, NIT2, NLRC5, NMNAT3, NMRK1, NOL6, NPL, NR4A3, NRGN, NRP1, NRP2, NRROS, NT5C3A, NT5DC2, NTN1, NUAK2, NUB1, NUDT1, NUDT16, NUDT7, OAS1, OAS2, OAS3, OASL, OLFML3, OLR1, OPRL1, OPTN, ORMDL3, OSBPL1A, OSBPL5, OSER1, OTULINL, P2RX4, P2RY10, P2RY11, P2RY6, P2RY8, PAK1, PALD1, PAPSS1, PAQR4, PAQR8, PARM1, PARP10, PARP14, PARP9, PARVG, PCM1, PCSK5, PCYOX1L, PDCD1LG2, PDE4B, PDGFRL, PDK3, PDLIM7, PDSS2, PDXK, PECAM1, PECR, PELI1, PEMT, PER2, PFKM, PHACTR2, PHETA1, PHF19, PHLDA1, PHLDB1, PI4K2A, PIK3CD, PIK3R1, PIM1, PIM2, PIM3, PINK1, PIP4P2, PJA1, PKIB, PLA1A, PLA2G15, PLAAT3, PLAGL1, PLAT, PLAU, PLCB1, PLCB2, PLCL1, PLEK2, PLEKHA1, PLEKHO2, PLPP1, PLPP3, PLXDC2, PLXNA1, PLXNB2, PLXNC1, PM20D2, PMAIP1, PMFBP1, PMP22, PNKD, PNMA1, PNP, PNPLA7, PNPO, PNRC1, POGLUT1, POLD1, PON2, POP5, PPARG, PPBP, PPIC, PPM1F, PPM1K, PPM1L, PPM1M, PPP1R13B, PPP1R14A, PPP1R14C, PPP1R16A, PPP1R16B, PPP1R7, PPP2R1B, PPP2R3A, PPP3CC, PPTC7, PRADC1, PRAM1, PRDM8, PREX1, PRKX, PRMT2IP, PRMT6, PROC, PROS1, PRR5L, PRRT3, PRSS3, PSD3, PSME2, PSTPIP1, PTAFR, PTGER3, PTGER4, PTGIR, PTGS1, PTGS2, PTK2B, PTPN1, PTPN22, PTPN6, PTPN7, PTPRE, PTPRF, PTPRO, PVR, PWWP2B, PXK, PYCARD, PYROXD2, QPRT, QRFPR, RAB11FIP1, RAB15, RAB23, RAB24, RAB29, RAB2B, RAB30, RAB33A, RAB38, RAB3IP, RAB40B, RAB8B, RAB9A, RABGAP1L, RAC2, RACGAP1, RAP1GAP, RAP1GAP2, RARA, RARRES1, RASSF2, RASSF4, RBM11, RBMS2, RCAN1, RCBTB2, RCN1, RCSD1, REEP5, REL, RELB, RELL1, RELL2, REPIN1, RERE, RETREG1, RFTN1, RFXAP, RGL1, RGL2, RGS1, RGS14, RGS16, RGS18, RGS19, RGS2, RHBDF2, RHOF, RHOU, RILPL1, RIPK2, RNASE1, RNASE6, RNASET2, RNF115, RNF125, RNF145, RNF166, RNF19A, RNF19B, RNF213, RNF24, ROGDI, RPAP3, RRAGC, RRN3, RRP1B, RRS1, RSAD2, RTKN, RTN1, RUFY3, RUNX3, RXRA, RYR1, S100A4, S1PR4, SAMSN1, SASH3, SAT1, SCD5, SCIMP, SCN9A, SCRN1, SDC4, SDHAF3, SDS, SEL1L3, SEMA4C, SERPING1, SERTAD4, SESN3, SFRP4, SGPP2, SH3BGRL3, SH3BP4, SH3PXD2A, SHISA5, SIAH2, SIGLEC1, SIGLEC10, SIGLEC14, SIGLEC7, SIGLEC9, SINHCAF, SKAP2, SLA, SLAMF1, SLAMF7, SLAMF8, SLC12A9, SLC16A10, SLC1A2, SLC1A3, SLC22A23, SLC22A4, SLC25A15, SLC25A23, SLC25A24, SLC25A28, SLC25A29, SLC27A1, SLC27A3, SLC2A6, SLC2A9, SLC31A2, SLC33A2, SLC35D4, SLC38A1, SLC38A6, SLC39A10, SLC39A11, SLC41A2, SLC46A3, SLC47A1, SLC5A6, SLC67A1, SLC6A12, SLC7A11, SLC7A8, SLC9A5, SLCO2B1, SLCO5A1, SLF2, SLFN11, SLX4, SMAD5, SMAD6, SMAD7, SMAD9, SMIM3, SMN1, SNAP25, SNN, SNX11, SNX30, SOBP, SOCS2, SOCS3, SOD2, SOX8, SP110, SPG11, SPHK1, SPN, SPR, SPRED2, SQLE, SQSTM1, SRSF12, SSBP4, ST14, ST3GAL1, ST3GAL6, ST6GAL1, STAB1, STAC, STAP2, STAT1, STAT4, STEAP1, STEAP3, STING1, STK17B, STK26, STK4, STX10, STX11, STX12, STX3, SUCNR1, SUSD6, SYK, SYNJ2BP, SYTL1, SYTL3, TAGLN2, TAL1, TAMALIN, TANK, TAP1, TAP2, TAPT1, TARP, TAX1BP3, TBC1D10A, TBC1D10C, TBC1D13, TBC1D14, TBC1D31, TBC1D4, TBXAS1, TCN2, TDP1, TDRD7, TECR, TENT4B, TERF2, TEX264, TEX30, TFG, TFPI, TFRC, TGFA, TGFBI, TGIF1, TGM2, THBS1, THSD1, TIAM1, TIAM2, TIMM21, TIMP2, TIPE2, TK2, TLCD3A, TLCD5, TLN2, TLR4, TM4SF1, TM6SF1, TMCC2, TMCC3, TMEM109, TMEM130, TMEM131L, TMEM140, TMEM14A, TMEM154, TMEM169, TMEM176A, TMEM176B, TMEM200A, TMEM243, TMEM259, TMEM268, TMEM273, TMEM39A, TMEM41A, TMEM44, TMEM45B, TMEM71, TMEM9, TMEM91, TMIGD3, TMT1A, TMX4, TNF, TNFAIP1, TNFAIP2, TNFAIP3, TNFAIP6, TNFRSF11A, TNFRSF11B, TNFRSF18, TNFRSF1B, TNFRSF21, TNFRSF4, TNFRSF9, TNFSF13B, TNFSF18, TNFSF4, TOMM34, TOMM40L, TOP1MT, TOR1B, TP53BP2, TP53INP1, TPM1, TPM2, TPMT, TPRG1, TPST1, TPST2, TRADD, TRAF1, TRAF3IP3, TRAF6, TRAFD1, TRAM2, TREM2, TREML2, TRIB3, TRIM22, TRIM32, TRIM69, TRIP10, TRIT1, TSHZ3, TSPAN13, TSPAN7, TST, TTC13, TTF2, TTLL12, TTYH2, TUBA4A, TUBB2A, TUBB2B, TWSG1, TXNDC12, UAP1, UBD, UBE2Z, UCHL1, UGCG, UNC119, UPB1, UQCC5, USP12, USP18, VASH1, VAV2, VCL, VOPP1, VPS9D1, VSIR, VTN, VWA5A, WARS1, WAS, WDFY2, WFS1, WHAMM, XAF1, XKR3, XTBD1, YPEL2, YPEL4, YPEL5, ZBTB17, ZBTB38, ZC3H12C, ZCCHC7, ZDHHC18, ZFAND6, ZFP36, ZFTA, ZHX2, ZHX3, ZMAT3, ZMIZ2, ZMYM3, ZMYND15, ZNF219, ZNF22, ZNF366, ZNF467, ZNF573, ZNF641, ZNF704, ZNF827, ZNFX1, ZSWIM4
